Source: Rummagene, which extracts columns of genes from supplementary tables. Genes are given as human symbols even where the study used another organism, and not in the table's order.

Genes (5): ADAD1 ADAR ADARB1 ADARB2 SND1
Column: oncotarget-07-72381.nxml--Gene
Caption: with susceptibility to all invasive EOC, with P = 0.02 using both methods (Table **4**)  Association between RNA editing genes and EOC susceptibilityP. SKAT-CRADAD1ADAR1ADAR2ADAR3SND1

Paper: PMC5340123
